Paper: PMC6532453
Gene lists read by software from the paper's tables and supplementary files (Rummagene). Names were converted to human gene symbols, whatever the organism studied; row order is not kept.

Column: Data_Sheet_1.docx-0-Patient_characteristic
Caption: DRD3 rs6280 (TT: Ref.; CC: HR = 2.04; 95%CI = 1.16–3.60; p = 0.014) (**Supplementary Table 1**)  Click here for additional data file
Genes (21): NRG1, CARD8, MAOB, SOD2, NOS1, DRD3, CAT, SLC22A1, IL6, SLC18A2, COMT, NLRP3, SV2C, IL1B, BDNF, SLC6A3, DDC, NOTCH4, DRD2, GPX1, BIRC5
